Source: Rummagene, which extracts columns of genes from supplementary tables. Genes are given as human symbols even where the study used another organism, and not in the table's order.

Genes (11): CD247, CXCL8, IFNGR1, IL18, IL7, IL7R, LCK, LIG4, NOD1, TLR6, ZAP70
Column: pew202.nxml--Gene
Caption: from immune related genes that were significantly DE in RNAseq: IL7, IL7R, LCK, ZAP70, CD**3**  Quantitative PCR validationIL7IL7RLCKZAP70CD3ZIL18IL8IFNGRNOD1LIG4TLR6

Paper: PMC5144662
